Gene lists read by software from the paper's tables and supplementary files (Rummagene). Names were converted to human gene symbols, whatever the organism studied; row order is not kept.

Genes (7): CNTF BDNF NTF4 NGF GDNF EGF VEGFA
Column: v1.xml-Table_1-Growth_Factors

Paper: PMC13763113
